Source: Rummagene, which extracts columns of genes from supplementary tables. Genes are given as human symbols even where the study used another organism, and not in the table's order.

Genes (56): DDX3X UCHL5 IGF2BP3 TIA1 SUB1 RTCB YTHDF1 TARDBP YBX3 EIF3B FIP1L1 LSM11 YTHDF2 CAPRIN1 SLTM CPSF7 FMR1 PTBP1 CPSF4 RBM15 SRRM4 DDX24 HNRNPC ZC3H7B ZNF622 CSTF2 SND1 CSTF2T LARP4 PPIG GRWD1 DDX55 ALKBH5 ATXN2 ELAVL1 EIF3A NCBP3 MOV10 PRPF8 IGF2BP1 CPSF6 FAM120A NUDT21 AGGF1 DGCR8 UPF1 SRSF1 SERBP1 FUS LIN28B PCBP2 DDX6 TRA2A IGF2BP2 DROSHA RPS3
Column: 41467_2025_64495_MOESM5_ESM.xlsx-Sheet1-Unnamed_5

Genes (59): UCHL5 LARP4 CSTF2T METAP2 PRPF8 SRRM4 IGF2BP2 U2AF2 PCBP2 FAM120A NCBP3 GRWD1 RTCB CAPRIN1 CPSF4 DDX3X YTHDF2 CPSF7 LSM11 GTF2F1 YTHDC1 DHX30 AGGF1 XPO5 RPS3 FUS DDX24 UPF1 ZC3H7B YTHDF1 HNRNPC ATXN2 IGF2BP3 ZNF622 FIP1L1 DDX6 CPSF1 PUM2 SLTM PPIG NUDT21 IGF2BP1 FXR2 TRA2A ELAVL1 NCBP2 GRSF1 FMR1 LIN28B SRSF1 TIA1 CPSF6 CSTF2 DDX55 MOV10 RBM15 PTBP1 FXR1 TARDBP
Column: 41467_2025_64495_MOESM6_ESM.xlsx-Sheet1-Unnamed_5

Paper: PMC12559715
